Paper: PMC2754496
Gene lists read by software from the paper's tables and supplementary files (Rummagene). Names were converted to human gene symbols, whatever the organism studied; row order is not kept.

Column: 1755-8794-2-54-S5.xls-Sheet1-Unnamed_3
Caption: in the miRNA experiment were analysed using the Illumina Rat Ref12 array. We identified 107**5**  Additional file 5Functional profiling and gene-symbols of differentially expressed genes in GK compared to BN rats in adipose tissue (n = 1075) and liver (n = 233) using GENECODIS  Click here for file
Genes (20): ABAT, ACSL3, ADCY3, ADHFE1, ALDH9A1, ALDOA, ASL, COL3A1, DHRS4, DLD, EGFR, EPHX2, EPRS1, GAMT, GOT1, HK3, HMGCL, IL2RA, ITGA6, NUDT5
